Paper: PMC10533526
Source: Rummagene, which extracts columns of genes from supplementary tables. Genes are given as human symbols even where the study used another organism, and not in the table's order.

Column: 41598_2023_Article_43142.nxml--Gene
Caption: through their regulatory effects on gene expression by degrading complementary mRNA targets and inhibiting translation1**7**  mir100 targets that are significantly influenced by TNF-α in HUAEC and HUVECFC (log2)PDE5ARCSD1YAE1D1S1PR2IRGQRNF207STX6PXKTHUMPD2SHANK1CELF2LSM11MAP4K4ODC1LAMA5ST3GAL5FRMD5
Genes (17): CELF2, FRMD5, IRGQ, LAMA5, LSM11, MAP4K4, ODC1, PDE5A, PXK, RCSD1, RNF207, S1PR2, SHANK1, ST3GAL5, STX6, THUMPD2, YAE1

Column: 41598_2023_Article_43142.nxml--Higher_expressed_in_HUAEC
Genes (7): CPM, FAP, HEY2, LAMA2, SLC46A3, SLIT2, TOM1L1

Column: 41598_2023_Article_43142.nxml--Unnamed_3
Genes (9): AXL, EDIL3, EGR1, MSMP, PIK3CG, PSAT1, SEMA3F, SOX18, TBC1D2

Column: 41598_2023_Article_43142.nxml--Down-regulated_genes
Genes (8): AXL, DPYD, EDIL3, ITGA10, MSMP, PIK3CG, PSAT1, SEMA3F

Column: 41598_2023_43142_MOESM4_ESM.docx-1-HUAEC
Caption: time dependent manner, while in HUEAC a small decrease was noticed that stabilized between **1**  Supplementary Information 4
Genes (6): B2M, CXCL3, CXCL5, NPR3, PDE5A, TXNIP

Column: 41598_2023_43142_MOESM4_ESM.docx-3-Gene
Caption: time dependent manner, while in HUEAC a small decrease was noticed that stabilized between **1**  Supplementary Information 4
Genes (5): CD44, EFNA5, MET, NOTCH4, TPM1
